Gene lists read by software from the paper's tables and supplementary files (Rummagene). Names were converted to human gene symbols, whatever the organism studied; row order is not kept.

Genes (27): ABCA4, ATP2C2, BZW2, CD109, CD9, CPSF4L, CRBN, DNAH9, DNAL1, DYNC2H1, EYA4, GID8, HSPA13, KCNJ1, NR3C2, OLFM3, OLIG3, PARD6B, PHACTR3, RAD51AP2, RGMA, RSPO2, SEMA5A, SERPINA6, SLC12A5, SORCS3, ZC3HAV1L
Column: DataSheet_1.docx-1-GENE
Caption: of periodontal pockets with a manual periodontal probe according to a half-mouth protocol (see **Supplement**)  Click here for additional data file

Paper: PMC10050732
